Paper: PMC10772477
Source: Rummagene, which extracts columns of genes from supplementary tables. Genes are given as human symbols even where the study used another organism, and not in the table's order.

Column: SRT-30-e13560.nxml--Nearest
Caption: on artificial joint re‐operation, the significant (p < 5 × 10−8) and independent (r **2**)  Characteristics of SNPs used as genetic instruments for psoriasis in the present MR studygeneRELANXA6AC008697.1AL356739.1HLA‐BTBC1D22BTRAF3IP2HLA‐UELMO1FBXL18snoU13FLJ21408RMI2NOS2
Genes (8): ANXA6, ELMO1, FBXL18, NOS2, REL, RMI2, TBC1D22B, TRAF3IP2
